Paper: PMC11065689 (part 3 of 3)
Gene lists read by software from the paper's tables and supplementary files (Rummagene). Names were converted to human gene symbols, whatever the organism studied; row order is not kept.

Column: 41590_2024_1814_MOESM9_ESM.xlsx-purple-Gene
Genes (173): PCNX3, ZNF423, CCDC120, TMEM63A, TET3, RFX1, LCN12, CRTC1, MPIG6B, SCAMP4, GDAP1L1, PIDD1, RAD9A, SGSH, TRPV1, NPIPB3, ZFP41, PELP1, CAMTA2, SPDYE21, ZBED3, NNAT, BRSK2, NRBP2, EDDM13, RNF26, MLLT1, APC2, WDR90, FOXM1, FAM222B, HMBS, CHERP, REXO1, DENND2B, ZNF142, FAM229A, VWA5B2, MAP1S, PKD1L1, DOCK6, ATP2A3, SPDYE18, DLGAP4, RNF113B, TNRC18, NOTCH1, ATP13A1, TMEM201, CIC, CNOT12, DTX2, NFIX, PRR12, MYRF, MED25, ZFHX2, ZMIZ2, RNF207, SPATA32, CISH, DOT1L, CLASRP, SLC22A1, TAF1C, TMEM190, ACBD6, MMP24, MGRN1, ZC3H4, INTS1, ADGRL1, CELSR2, WIZ, ATN1, ATP2A1, TRIM17, MAST3, CEL, CACNA1A, TMEM175, C19orf67, BCAN, NAV2, ARID1A, CNOT3, MBD6, SEZ6L2, SLC16A13, ANGPTL8, EGFL8, MEGF8, INSL3, PROSER3, PPP6R1, ZNF414, MEGF11, SETD1A, PCDHB13, CHAMP1, MNT, SETD1B, NUTM2G, MICALL1, ACTMAP, HCFC1, SYT2, PRR36, MYH7B, NR2F2, PKD1, ADGRF3, C15orf62, OXER1, ZBTB45, NDUFA13, HSF4, KCNC4, SEC31B, DCDC2B, CACNA1H, LRFN3, LTBP4, GIGYF1, ARHGAP33, MEF2D, INPP5E, SREBF1, FBRSL1, C9orf50, MED12, SARM1, RBFOX3, GPR142, FOXP4, ZNF827, SLC25A35, TERT, SP2, TBC1D25, SIN3B, SLC16A8, TTLL4, CYP2D7, PLEKHG5, PIP5K1C, LSMEM2, NCOR2, PRRC2A, BICRA, SAMD4B, SLX4, SLC26A1, RNF44, ZNF777, SOX12, SPDYE17, TAS2R5, ATXN2L, SEC16A, RAVER1, PPP1R13L, LY6G5B, NUTM2B, ZNF628, ZC3H3, KCNA6, ZNF609, MAMSTR, SCAF1, CMIP, AMH, FBXL18

Column: 41590_2024_1814_MOESM9_ESM.xlsx-purple-Ensembl_ID
Genes (171): ZBTB45, ATP2A3, BCAN, DENND2B, SAMD4B, ZNF414, CCDC120, MICALL1, REXO1, MEF2D, NUTM2B, C15orf62, EDDM13, ZNF628, ZNF423, RNF44, ACTMAP, SETD1A, KCNA6, PRRC2A, CACNA1H, LTBP4, SLC16A8, SETD1B, ATP2A1, RBFOX3, PIDD1, SLC26A1, LSMEM2, PKD1, ADGRL1, GPR142, INTS1, PCNX3, EGFL8, CMIP, PIP5K1C, CIC, BRSK2, SYT2, LY6G5B, ATXN2L, SEZ6L2, NRBP2, CISH, WIZ, FAM229A, ADGRF3, DLGAP4, PLEKHG5, ATP13A1, CHERP, SGSH, DCDC2B, TTLL4, CEL, MYH7B, FAM222B, MLLT1, RAVER1, NCOR2, TMEM63A, CACNA1A, RFX1, SPATA32, BICRA, INSL3, RNF207, MAP1S, SLC16A13, MYRF, SOX12, FBXL18, ZMIZ2, MED12, PPP1R13L, NOTCH1, GDAP1L1, NUTM2G, ARHGAP33, ATN1, OXER1, RNF113B, ZC3H3, TRPV1, ZBED3, TET3, PELP1, SLC22A1, ACBD6, ZNF777, PKD1L1, TAF1C, TBC1D25, ZNF142, INPP5E, NDUFA13, SREBF1, VWA5B2, MGRN1, NAV2, NNAT, SPDYE21, DTX2, WDR90, ZNF827, CAMTA2, TMEM190, LRFN3, HMBS, TAS2R5, PRR36, ZC3H4, ZFHX2, C19orf67, SPDYE18, RNF26, HCFC1, PPP6R1, CNOT12, TRIM17, PRR12, CRTC1, MEGF8, LCN12, TMEM175, FOXP4, MPIG6B, ZNF609, AMH, NFIX, TMEM201, MEGF11, ANGPTL8, MAST3, CLASRP, ARID1A, GIGYF1, TNRC18, TERT, SEC31B, MBD6, SPDYE17, SP2, MAMSTR, ZFP41, CELSR2, SLC25A35, DOT1L, DOCK6, NR2F2, KCNC4, MMP24, SARM1, APC2, SEC16A, PROSER3, CNOT3, HSF4, MED25, SCAF1, SIN3B, SLX4, RAD9A, CHAMP1, MNT, PCDHB13, FBRSL1, FOXM1, C9orf50, SCAMP4

Column: 41590_2024_1814_MOESM9_ESM.xlsx-red-Gene
Genes (512): SPACA9, C11orf24, TOR2A, ATG9A, TRAIP, EPHB2, FAM234A, SLC44A2, ALPP, PGBD5, SH2B1, TSKU, FLOT2, S100A16, GRN, SPRYD3, EEPD1, EPHB3, MARVELD1, SPATA2L, DAXX, SH2D3A, TRIM28, GAB2, SLC9A8, ZDHHC1, ATP13A2, MDH2, GORASP2, NFKBIL1, EPN1, HMCN2, SLC35A4, HMGA1, FTH1, PDPR, ENSA, C3orf22, SIDT2, PNPLA6, JUND, ATOSB, SNAPC2, DGCR2, RAB26, MUC5B, PRR22, RABGGTA, CLPTM1, GSK3A, MIDN, TRAF3IP2, TCN2, FCSK, RBM42, SMIM10L2B, EFNA3, ARF5, TBC1D13, SFXN2, H2AX, ATG13, TMEM222, USF2, DNTTIP1, ATP6V1F, CREB3L1, RNF19B, LRFN4, ERGIC3, PITPNM2, SATB1, TMEM229B, SREBF2, RIN1, COASY, MKNK2, GATAD2A, SULT2B1, ST13, RNF167, CALR, SEMA4B, RPS16, DVL2, QSOX1, SPATC1L, CAPZB, FKBP1A, ZBTB7A, ADCK1, ISOC2, LDLRAP1, STK40, CDC42EP4, CHCHD5, PPP1R37, HROB, CFL1, PSME2, ARHGEF11, ADAT3, GFRA3, SLC35F6, TESK1, MAFG, CCDC124, ZDHHC12, GIT1, PDPK1, ACRBP, CASKIN2, ATP6V0E2, RIPPLY1, DNAJC4, WBP2, BCL7A, KCNK6, CEP170B, TPCN1, RPUSD1, RTL8C, CAPNS1, AP2A1, MINK1, ARHGAP27, TXN2, TLE5, IFITM10, SNRPB, MAZ, LINGO4, SCARB1, PRRT1, RNASEK, CIZ1, RNF187, FKBP8, PGAP6, GTPBP2, TRAPPC1, NAA40, CDK2AP2, SLC7A8, PLK1, KPNA2, PDIA3, NUCB1, RAD23A, AHCY, ARHGAP39, SPCS1, CABLES2, SLC25A39, TMEM115, TMEM52, GNG13, REPIN1, NCLN, SHARPIN, ERF, SUSD2, SIRT2, TM9SF2, ACP2, NAPA, MRPL10, HBB, LGALS3BP, PARP16, GAL3ST4, YWHAE, TMEM129, BANF1, AP1B1, RAB1B, NR1D1, XKR8, OSBPL5, GPER1, C11orf68, MMP24OS, EPHX1, G6PC3, RHBDD2, GPT2, APEX2, VWA7, ARAF, RARA, KREMEN1, LGMN, RBM38, NFIL3, RGL3, GHDC, MVB12A, PPP2R1A, BCAR1, SNRPC, SUMO3, RCAN3, SUGP1, ADRM1, ANAPC15, ACBD4, TMEM11, RCN3, LRRC75B, NECTIN2, HS6ST1, CCDC87, ALDOC, NUTM2D, PRR19, KLF10, LYPLA2, LRRC3, TEAD3, RAB3A, CDH24, CYB5R3, ZBTB3, THAP8, TK1, PKMYT1, C19orf47, MBOAT7, FOSL2, PLP2, ZBTB42, NACC1, METTL26, SRMS, CAP1, ZNF687, CNPPD1, MCRS1, SRF, YWHAH, ABR, GNA14, CMTM8, DHPS, ARF1, ARL8A, AURKB, INSM1, FNDC10, DEDD, POLD2, CPTP, VGF, UBQLN4, KLHL26, BLCAP, RAB5B, USP22, ZNF395, TOB2, ERP29, PSMF1, RHOG, TRAPPC14, SCN4B, NCOA5, HRAS, SRC, KIF18B, KMT5C, AFAP1, RAB7A, AAAS, HCFC1R1, PITPNM1, TRIR, MIS18A, ANKRD54, NEUROG3, CST3, TMEM179B, TNFRSF1A, SERTAD3, ABL1, SBF1, SCRIB, ASF1B, HPS6, ALDOA, TOM1L2, CHST13, ELOF1, CAMK2B, RELB, GABARAP, CDCA8, FAM222A, GLMP, LEPROT, OS9, RAB15, RPLP2, TBC1D10B, STXBP2, HAAO, FBXO46, PRKAR1B, DPH2, JMJD8, ZNF581, PARP3, KIAA0319L, PGLS, AMIGO1, NBDY, CDT1, BLOC1S3, KDELR1, LRP10, LIAT1, DRAP1, SAMD1, ZNF385C, HS1BP3, STRN4, NIPSNAP1, SSPN, RPL12, MIEN1, GAS2L1, URM1, DISP3, SLC35C1, PFDN1, TRIM8, PET100, GPI, UBALD2, SLC10A3, SEPTIN9, IER3, RCOR2, RABAC1, KCNC1, FGFR4, RTN4R, RFNG, TRIM67, COQ4, CD320, ARHGAP1, YIF1B, POLR2E, MARCKSL1, EIF4EBP1, ACTB, HPSE, SAT2, CD99, MAPK7, SNX32, LTBR, GPR137, RUSC1, ZDHHC9, CYB561, BBLN, MICALL2, GTF2IRD1, RNPEPL1, VAV2, KIAA0513, GINS1, HEY1, CPSF7, DNAJC30, NR1H3, PPT2, CRAT, ABHD14B, PTMS, SRRT, PXN, PAK4, MRPL4, SLC2A10, JOSD2, MARK2, ERI3, PEX14, CC2D1A, MAPK1IP1L, PPP1R11, RPL28, SUSD6, PRCC, LSM2, R3HDM4, SDF4, TSC22D4, NPDC1, HK1, ECE1, MAPK8IP2, PSAP, CAPN15, BAG6, HDAC5, ZNF185, NR1H2, MANEAL, ZFPL1, PGAM1, TROAP, PRKCSH, ARTN, GLI4, NOB1, ADGRG1, CAPG, RFX2, TP53I11, DIAPH3, WBP11, NOC2L, SCNM1, PPIF, SNRPA, CDC42EP1, HPCAL1, IGSF8, ZNF764, SGTA, PPP1R16A, USE1, TP53, VPS37C, HSD11B1L, SORBS3, TECR, IRF2, WNT9A, PFN1, LBX2, TOLLIP, SH3BGRL3, ESPL1, HSPB1, SLC19A1, PAK6, AGPAT1, HSD17B8, POLR2L, ZNF358, CALM3, ARHGDIA, HGH1, ETV6, CORO2B, GMPPA, TNFSF13, SCAMP5, BMF, KATNB1, PYGO2, CBLIF, PPP2R5D, EIF3CL, DGUOK, ZNF511, ECSIT, LIMK2, CLDN9, SLC25A42, SCAP, PEDS1, DYRK1B, KCNQ4, SLC35E2B, SLC2A4RG, ABCF2, CTNNBIP1, C18orf32, CTDSP1, DBP, YIPF3, BCL2L12, AK1, AIP, SYT8, RELA, DAG1, ATG2A, BCL11A, FURIN, S100A6, MYD88, SLC66A1, DMAC2, HSF1, MOSPD3, RHBDF1, IRAK1, STK11IP, TMEM176B, MMACHC, TMEM94, REEP4, DDA1, EIF3C, SMAD9, TOR4A

Column: 41590_2024_1814_MOESM9_ESM.xlsx-red-Ensembl_ID
Genes (509): RPUSD1, NECTIN2, ABL1, RPL12, INSM1, RIPPLY1, SLC2A10, MCRS1, TBC1D13, FLOT2, HPSE, ATP13A2, TECR, HSD17B8, SORBS3, ENSA, AK1, CTNNBIP1, GNG13, SNRPC, SH3BGRL3, DPH2, CAPN15, SPRYD3, TMEM129, MARCKSL1, STXBP2, TP53I11, ACRBP, TMEM179B, USE1, CAPZB, SPATC1L, URM1, KIF18B, LTBR, EIF4EBP1, IFITM10, RNASEK, H2AX, RCAN3, PTMS, RTL8C, SUSD2, NFKBIL1, LSM2, MANEAL, C11orf68, MRPL10, TOR4A, SEPTIN9, NAPA, GORASP2, SRMS, POLD2, ATG13, G6PC3, GABARAP, ERGIC3, ALPP, RHBDF1, CDK2AP2, TRIR, ACBD4, PDPR, SCAMP5, ARF1, MAPK8IP2, RHOG, SULT2B1, C3orf22, SLC35E2B, CYB561, MINK1, SAMD1, RNPEPL1, CBLIF, SLC7A8, TESK1, RNF19B, CFL1, ATP6V0E2, RPLP2, CPTP, RCOR2, ZNF358, ARF5, PDIA3, PGLS, KDELR1, PRKCSH, XKR8, ZNF764, PPT2, COQ4, MARK2, IGSF8, RHBDD2, DHPS, TRAPPC14, CAPNS1, NACC1, TOB2, S100A16, TM9SF2, AAAS, SFXN2, ZNF581, CC2D1A, SNAPC2, RAD23A, IRAK1, FTH1, SNRPA, HSPB1, PPP2R5D, CST3, STK11IP, RAB7A, TXN2, ADAT3, AGPAT1, GTF2IRD1, TROAP, TPCN1, CDC42EP4, CAMK2B, CAPG, THAP8, GAB2, GLI4, ANAPC15, SGTA, RIN1, HDAC5, FCSK, UBQLN4, BBLN, SREBF2, RBM38, PPP2R1A, CREB3L1, MIDN, BANF1, TNFSF13, CPSF7, TOR2A, SCARB1, C19orf47, CABLES2, STRN4, DDA1, RFNG, ARHGDIA, SHARPIN, VWA7, GRN, TSKU, MAPK1IP1L, PITPNM1, ELOF1, PFN1, RBM42, CD320, WBP2, DGUOK, NR1H2, MRPL4, RABGGTA, ZNF185, PPP1R37, SLC66A1, RTN4R, SLC9A8, DISP3, TLE5, SRC, DNAJC4, PNPLA6, AURKB, CORO2B, AMIGO1, SH2D3A, BCL2L12, CHST13, BAG6, NEUROG3, SYT8, YIPF3, PRKAR1B, SLC44A2, KIAA0319L, EIF3CL, SRRT, LDLRAP1, RPL28, CNPPD1, POLR2L, PRR19, GNA14, SLC35F6, LRRC3, PRRT1, SPCS1, TSC22D4, TBC1D10B, AP1B1, TMEM176B, SSPN, FAM222A, GINS1, ARTN, ESPL1, TCN2, NOB1, ST13, KATNB1, RGL3, HMCN2, DNAJC30, KCNK6, TOM1L2, CHCHD5, AP2A1, SDF4, KCNQ4, CRAT, PGAM1, TRAF3IP2, LIMK2, ETV6, LRFN4, HGH1, TMEM94, APEX2, VAV2, NCOA5, ATG9A, JOSD2, FNDC10, ZNF687, BCL11A, DNTTIP1, LBX2, PRCC, LEPROT, MUC5B, DVL2, HPS6, PSME2, ARHGAP39, NAA40, RAB1B, ARAF, PRR22, PPP1R11, MAPK7, HROB, SNRPB, CALM3, PSAP, S100A6, RNF167, ZBTB7A, HS1BP3, PLP2, JMJD8, ZNF511, RELB, TMEM11, BLCAP, PGBD5, ALDOA, HSD11B1L, EPHB2, OS9, NOC2L, TRIM67, NUTM2D, RCN3, PEDS1, ADRM1, LYPLA2, MAZ, ZDHHC1, NR1D1, GMPPA, FAM234A, DEDD, SLC35C1, REPIN1, FGFR4, ERF, RABAC1, TRIM8, HS6ST1, CDT1, BMF, PAK4, SUGP1, MAFG, PDPK1, WNT9A, RNF187, DAG1, CCDC124, LINGO4, ACTB, JUND, GLMP, STK40, RELA, NCLN, MICALL2, REEP4, PPIF, ABCF2, ZNF385C, IER3, DBP, CDC42EP1, EFNA3, MARVELD1, TRIM28, RAB15, ZBTB42, TMEM222, MBOAT7, CASKIN2, GHDC, GPER1, NFIL3, LIAT1, ADGRG1, ALDOC, MMP24OS, SLC25A39, CD99, SEMA4B, SMAD9, ERI3, MIEN1, TOLLIP, TRAIP, GIT1, TMEM229B, SRF, CLDN9, GPT2, ZBTB3, SLC19A1, SAT2, PARP3, NBDY, DAXX, PKMYT1, SLC2A4RG, UBALD2, RAB5B, FKBP1A, HPCAL1, PSMF1, DGCR2, PLK1, KLHL26, EPHX1, TEAD3, HMGA1, MDH2, HRAS, LRRC75B, RUSC1, SLC25A42, DIAPH3, KMT5C, SPACA9, HBB, NIPSNAP1, NPDC1, SH2B1, ARHGEF11, WBP11, ECE1, KCNC1, MIS18A, ISOC2, MMACHC, BCAR1, ARHGAP27, POLR2E, HAAO, BCL7A, GTPBP2, CCDC87, ECSIT, KLF10, CYB5R3, CIZ1, SCAP, CAP1, VPS37C, CLPTM1, PFDN1, GFRA3, SPATA2L, ANKRD54, PITPNM2, SCRIB, MKNK2, DYRK1B, RAB26, FKBP8, FBXO46, SBF1, IRF2, GAS2L1, CALR, VGF, SLC10A3, TP53, PYGO2, SERTAD3, HEY1, PPP1R16A, ZNF395, DRAP1, LGALS3BP, ARHGAP1, ACP2, SIDT2, PXN, GATAD2A, R3HDM4, EPHB3, PEX14, HCFC1R1, CMTM8, EIF3C, AIP, KPNA2, GSK3A, HK1, GPI, ATOSB, TMEM52, LRP10, USF2, ABR, HSF1, RARA, TRAPPC1, AHCY, PARP16, NUCB1, ASF1B, MVB12A, PET100, SMIM10L2B, YIF1B, ZFPL1, CDH24, KREMEN1, C11orf24, BLOC1S3, AFAP1, SCN4B, RPS16, CDCA8, C18orf32, ERP29, NR1H3, YWHAE, YWHAH, SATB1, ARL8A, ABHD14B, DMAC2, FOSL2, ADCK1, GPR137, QSOX1, PGAP6, SIRT2, CTDSP1, RAB3A, USP22, EEPD1, LGMN, KIAA0513, TMEM115, RFX2, TNFRSF1A, ATG2A, ZDHHC9, METTL26, ATP6V1F, TK1, OSBPL5, ZDHHC12, FURIN, SNX32, CEP170B, MYD88, GAL3ST4, COASY, EPN1, MOSPD3, SUMO3, SUSD6

Column: 41590_2024_1814_MOESM9_ESM.xlsx-tan-Gene; 41590_2024_1814_MOESM9_ESM.xlsx-tan-Ensembl_ID
Genes (140): ZNF695, CDCA5, UBE2C, CDC20, KIF11, NPM3, TPX2, NEK2, NCAPG, ORC1, POLQ, SACK1D, FAM111B, SGO1, TEDC2, MELK, H4C8, H2BC12, NDC80, CCNB1, ARHGAP11A, H1-4, XRCC2, CENPW, E2F1, CDC25C, PTTG1, CHAC2, PSRC1, LMNB1, RIBC2, IQGAP3, ANLN, KNL1, H2BC11, H1-3, TTK, EXO1, H2BC13, CCNF, RRM2, BIRC5, DLGAP5, H3C4, CDK1, ESCO2, CDCA3, FANCA, ASPM, CDC6, PIR, KIF2C, GTSE1, TICRR, H1-5, PBK, NUF2, CENPE, BUB1, CENPU, KIF4A, KIF14, H4C16, GINS4, CLSPN, PRR11, BLM, H2AC21, EEF1E1, CKS2, FEN1, CDC45, H2BC5, RMI2, MCM10, CDCA2, PCLAF, SPC24, NUSAP1, PRC1, CKAP2L, H3C12, NCAPH, CDKN3, H2AC25, KIF15, H4C3, UBE2T, MCM6, CHAF1B, HJURP, CCNB2, H3C13, DTL, PIMREG, OIP5, AUNIP, H2AC11, CENPH, KIF23, CDC25A, WDR62, SPC25, CENPF, CENPM, POC1A, ORC6, MCM2, TOP2A, LDHB, ERCC6L, CCNA2, HMMR, SKA3, MKI67, CEP55, BUB1B, KIF20A, H2BC4, CENPA, DEPDC1, GINS2, CHTF18, E2F7, H2BC15, HELLS, H2BC18, KIFC1, H2AC13, SHCBP1, H2BC26, H2BC21, DSCC1, H2AC20, ZNF367, MYBL2, MAD2L1, TRIP13, SKA1, HASPIN

Column: 41590_2024_1814_MOESM9_ESM.xlsx-yellow-Gene
Genes (747): EPS8L2, OSR1, DPF3, ZNF575, MAST2, ST6GALNAC6, CITED2, SPRED2, KLF3, IL37, PPM1L, MAT1A, GATA6, PDK2, NHSL3, TMEM82, ABHD14A-ACY1, NHSL1, GPR37L1, ALDH3A1, TPSG1, CHST6, PTPN21, RAP1GAP, CLIC5, WFIKKN1, ARHGEF18, HOXA9, C11orf42, CAMK2A, ERN2, ATOH1, OR2A7, HCN3, MPP2, NEURL1, TTC6, RNF157, CTDSPL, OR52W1, TP53INP2, FHDC1, DDTL, HCN4, PWWP2B, ADPRHL1, CNTNAP2, SIRT6, COL17A1, NYAP1, LRFN2, LMO7, AIFM2, CIMIP2A, ALPG, PSORS1C1, USP2, PITPNM3, SPACA4, RECQL5, PPARGC1B, PYGB, AMER3, ASIC2, KPNA7, IGSF9, CCNJL, DUSP16, CTTNBP2, NPAS2, MLXIP, NOMO3, PLEKHA7, SLC12A8, REPS2, SLC46A2, ENTPD2, KIAA1671, SHROOM3, GMDS, IQCN, FBXO32, ADRA2A, HUNK, NRTN, LGR5, GGT7, GPT, HOXB7, POTEC, DOP1B, CHGB, LDHD, JPH1, BAIAP2L2, UPK3B, MYO1D, ATP10B, MUC3A, B3GNT6, ENGASE, CACFD1, FETUB, SLC26A6, SPATA46, SMAGP, FOXE3, ANKRD18A, CAPN5, SPHK2, SPINT4, KLK15, SLC39A14, ABHD12B, F12, MISP, KLF4, TACC2, ZDHHC11B, CTAGE9, DCST2, LRRC56, CCN3, SH3RF1, GLYATL3, LHX9, KRTAP13-2, HOXA2, APBA1, PLA2G4F, PBX1, PTGDR, TPRN, ILDR1, HOXB9, TOB1, SLC25A23, INAVA, NPIPB7, SPMIP2, ACSBG1, SHROOM2, KCNJ9, TRIM2, CKMT1A, MARCHF4, ST6GALNAC1, TMEM184A, MPL, PLEKHA6, ST14, CDH22, SORT1, CYP2F1, CYP4F11, CALN1, ARRDC4, AXDND1, EVPL, P2RY2, MT-ND5, ARPIN-AP3S2, PLXNA2, PRSS48, SCN1A, CHP1, PDGFA, FBXW12, OR52I1, PHGR1, USP54, IL36R, TNFRSF11A, PIGR, OAF, CDCP1, SRGAP1, HOXA3, MAP3K15, IL17D, NEDD4L, FAAH, KLRG2, EEF2K, MEX3D, TMEM125, DENND1C, PYY, GAL3ST2, CHCHD10, PLEKHG4, CYP8B1, MAP7, HTD2, TLN2, MYOM3, SACK1E, C6orf136, ST6GAL2, ZMAT4, MT-CYB, GREP1, EVPLL, CKMT1B, ACKR2, REN, FOXD2, MT-ND3, PIGZ, EPN3, ARHGEF26, PTH, GP9, FMN1, MAPK13, POU5F1, GPRIN2, TEX12, C5orf52, MT-ND6, CDC42BPG, CDHR2, PRSS41, AP1M2, CACNA1D, ELMO3, KRT15, ARHGAP8, DPP6, CRACD, GRHL2, S100G, SLC6A8, PAPPA2, LRRN2, CDX1, GRAMD2A, BEST2, RIPPLY3, ADAMTS13, RAD51AP2, FZD8, B3GALT1, REDIC1, SMIM5, HOXA4, ARHGAP44, EPS8, TP53AIP1, CYP2W1, INPP5J, SUOX, GPR150, RHPN2, HOXA13, RNASE1, GC, CLTRN, ARR3, ALOX12B, ABCC3, KLF6, WNK4, TLX2, ACSM6, MAPK3, TRPM3, SCNN1B, NCR3LG1, ERBB3, RNF39, MNMIP1, MFSD6L, TMEM176A, STPG1, C3orf52, NOS1AP, RFLNA, PRSS16, CRACDL, OXGR1, FERMT1, PNPLA7, LPAR5, SLC26A8, DHRS3, ELAPOR1, STRC, OR14A2, CACNA1F, SORBS2, FEV, CABYR, FRMD3, EYA2, LRP5, THSD4, NRARP, RBM47, MT-ND4, CDC42BPA, EDN1, PHLDB3, PKP2, DCST1, CTXND1, SLC22A14, CELF5, OPLAH, TMEM89, PRSS37, FAM221B, ARPIN, FLRT1, AVPR1B, TPPP2, TMPRSS4, ITPRID1, FN3K, UPK1B, GNG4, TGM4, SPTB, GET4, NPIPB6, CLEC18A, CYP2S1, MST1R, SYT17, CRYBB3, GRID2IP, SEMA6A, RASSF6, PCLO, TRPM5, ACY3, EPCAM, TMC7, AOC1, TMEM150B, OR2B6, SNORC, NEUROD1, ZFHX3, MYO5C, ENTREP2, CLDN34, HES2, SYP, ERBB2, ARID3C, UCN3, PRKACG, EXD3, DLG3, SIDT1, KCNH6, MPI, CAMSAP3, PLEKHH1, RNASE2, COX6B2, LGALS9B, RPA4, RIMS4, METTL27, SMIM35, SELENOW, APOBR, CLDN19, RNF223, ZNF462, TFCP2L1, INSL5, CTNND1, MIGA2, NDUFS7, ABRA, CHST5, FOXH1, TM4SF5, SLITRK5, TSC22D1, ACY1, GALNT8, FMN2, CFAP99, TTC39A, AMOT, HK2, SH2D7, CIDEC, PBOV1, PHLPP1, STEAP2, RAB40B, ANKRD24, HS3ST5, SGSM1, GRM4, C3orf70, NRAP, PC, MAP3K21, PCSK6, SPINK5, ARFGEF3, LGALS3, NDNF, AWAT1, PSORS1C2, ESYT3, CEACAM5, HECTD3, MAIP1, CNFN, PAQR8, SPMIP11, LRRC71, PAX8, MAPRE3, C1orf116, PROB1, PIRT, CLEC19A, HDHD3, PPID, KRT8, ESRP2, ARSD, SYNGR4, GPR12, STAP2, GOLM1, RNPEP, EPB41L1, WNK2, ARL13A, ZNRF3, CDX2, TBX10, USP43, NUTM1, SHROOM1, MYORG, HSD11B2, LRRC26, CFAP65, MT-CO2, MUC4, F2, TMEM35A, KLLN, CDSN, SCNN1A, LMTK2, NR6A1, MCF2L, HOXA10, PADI1, KLK4, P2RX6, RAB6D, SERINC5, GSN, SACK1C, ACVRL1, SLC37A1, HPCA, MALL, MAML3, OMP, SCN8A, KANK4, MT2A, NODAL, RGMB, DNAJB7, ARHGEF5, FLNB, PCK2, ANKRD33, ACACB, IFNK, FGFR3, PCDHGA10, SH2D6, SYT7, SLC13A2, PARM1, C22orf15, STX3, SLC6A7, CAPN8, LRATD1, ALS2CL, PRKAA2, LMNTD2, COBL, TRIM10, ASAP2, ADAMTS17, NXPE1, CSRP3, RGS11, RPLP1, DLEC1, RBM24, GRM7, RBFOX1, PCDH1, FOXA1, PPP1R1B, C6orf132, EPS8L3, SLC16A5, OR2W3, ROGDI, SAMD5, D2HGDH, C2orf72, TLX1, MUC12, FHIP1A, FAM86B1, PER2, DRGX, PPL, AGAP1, SHISA9, GPA33, YBX2, DHCR7, CFAP52, CHAT, NOL4L, NUAK2, SLC2A4, MTSS1, HOXA6, MSI1, CPNE2, NPHS2, TSPAN7, CLMN, LGALS9C, MAFA, DISP2, SPATA6L, PRR5-ARHGAP8, POU6F2, SLC12A2, PGAP4, GAREM1, TOX3, GIPC1, NALF2, FITM1, POU2F3, DDAH1, HOXB5, CRACR2A, TMEM44, C1orf226, SHANK2, GLDN, TTLL2, SCNN1G, EPHA10, SLC22A23, SST, WASHC2A, SLC25A10, RAB40C, LRRIQ4, TEDDM1, TSHZ1, ADRB1, TCF7L2, WFDC3, VSIG2, DTX4, PDXP, CDCA7, APLP2, CEACAM6, MAGEB17, MT-CO3, NR2F6, PHKA2, PROM2, AIMP2, CDH20, NOL4, ANO7, ARHGEF16, MT-CO1, AXIN2, ACOT11, ATP9A, CES3, SYCP3, NEURL2, MAP1LC3A, MT-ATP8, PPARA, SLC60A1, R3HDML, FFAR4, BEND7, ISX, PADI2, CLDN4, ATP1A1, ZBTB7C, HOXB3, CDKL2, MT-ND1, MYO7B, KRTAP5-9, EVX1, MYH14, IGF2BP2, CATSPER2, KAZALD1, MT-ATP6, DLGAP1, DOK4, PDE11A, CHAD, ART1, PPP3R2, CAMK1D, LCMT1, PTPRN2, CORO2A, ZNF219, DSCAML1, ILDR2, SLC35D3, GCSAM, ARHGAP32, MT-ND2, MINDY1, NWD1, SVOP, ABCC6, PON1, RIMBP2, ATP7B, TTLL13, KIAA0319, SERTAD4, STARD10, HRCT1, FOXA2, CHRM4, ST8SIA2, CNNM2, CACNA2D2, FRK, CDH16, KSR2, NRGN, UNC5C, GPR119, CEACAM19, ESRP1, QRFP, GPR35, TCF23, EGFR, BRME1, PMFBP1, ARHGEF38, PLSCR2, PDCD6IP, KLHDC7A, SH3RF2, CBLC, RAET1L, BCAR3, BTBD16, CEACAM16, HJV, ALDH1L1, KIF12, STK39, TMEM8B, ACTN4, MTNR1A, DSP, ADSS1, GRIN1, ZNF774, SLC33A2, HOXA7, GFPT1, PID1, ADCY5, MICAL2, ANP32B, OR52B2, IL17RE, MUC20, CANT1, C9orf152, PROX1, TMC4, LENEP, RAB3B, CCDC17, RAB19, ARHGAP35, GFI1B, SLC10A1, DHCR24, BARX2, ELF3, MANSC1, HMX3, AGFG2, HOXB6, RXRA, TTLL10, WWC1, CABLES1, B3GNT3, MYO15B, ABCC8, PLAC8L1, NBL1, TKTL2, GGT6, NPY4R, ZP3, MUC2, SLC7A4, MRPL12, CLDN3, MT-ND4L, ANKH, HNF4A, HTR3E, DNMBP, TMEM61, ZNF662

Column: 41590_2024_1814_MOESM9_ESM.xlsx-yellow-Ensembl_ID
Genes (732): PNPLA7, RPLP1, KANK4, USP54, DHRS3, TCF7L2, YBX2, UPK1B, TMEM8B, DCST2, ALS2CL, RAB40C, PBX1, NHSL3, GFI1B, NWD1, B3GALT1, AVPR1B, PLA2G4F, NALF2, ACSM6, MYOM3, AOC1, ADSS1, HK2, EGFR, NXPE1, TRPM5, SYNGR4, GOLM1, EEF2K, PC, GFPT1, SLC26A6, FAAH, PROX1, ALOX12B, ATP7B, SLC26A8, PPL, CLDN3, SCNN1G, EPS8, DNMBP, MPI, HUNK, CDH22, TSPAN7, MPP2, ARHGAP35, INSL5, MAGEB17, NEURL1, PPP1R1B, REDIC1, DOK4, DUSP16, PPID, TRIM2, SH2D6, MSI1, CYP2W1, CLTRN, MALL, CKMT1B, GIPC1, RNASE2, DDAH1, HNF4A, ITPRID1, CACFD1, ACVRL1, GAREM1, RPA4, CHAT, SORT1, ARHGEF26, NHSL1, NPIPB7, GP9, KIF12, BARX2, PPARA, KSR2, LRRC56, MIGA2, CACNA1D, ANKRD24, PTPRN2, FLNB, SLC13A2, ARHGAP8, CBLC, CCNJL, ARHGEF5, CLDN34, MTNR1A, PYGB, CTAGE9, RBM24, NDNF, SORBS2, SMIM35, HOXA2, GLDN, CORO2A, SLC16A5, NODAL, PRSS48, SLC6A7, C22orf15, LRRN2, GPR119, FN3K, PTH, GRAMD2A, CYP2S1, MST1R, CDCA7, HOXB5, DSP, TLN2, MUC2, TPSG1, FLRT1, MUC20, MYO7B, CHAD, CLDN4, CANT1, NPAS2, TSHZ1, ATP10B, GCSAM, FRK, SLC22A14, BCAR3, PIGZ, TMC7, KLF6, SEMA6A, PDGFA, LDHD, MAP3K21, NYAP1, TCF23, P2RX6, PADI2, CES3, EXD3, BEND7, EPN3, KIAA0319, ST6GAL2, RNASE1, APBA1, SPINT4, ZDHHC11B, ILDR2, IL17D, PLEKHA6, PAX8, STPG1, AXIN2, SIDT1, SIRT6, KCNJ9, RIMBP2, F2, AP1M2, NUAK2, RAB6D, FHDC1, CHST5, FZD8, PROM2, USP43, RAB40B, EYA2, FEV, ELAPOR1, LMNTD2, NEUROD1, WASHC2A, SLC60A1, SERTAD4, ENGASE, CLEC19A, SACK1C, ANO7, TPRN, CRYBB3, HOXA13, TP53INP2, ACY1, NOS1AP, NR6A1, ATP9A, SACK1E, ARHGEF18, CDH20, LCMT1, ADRA2A, MISP, ALDH1L1, MAFA, QRFP, LGALS9B, SPACA4, PRSS16, TTC6, PBOV1, NEURL2, TKTL2, KLF3, PER2, PLXNA2, PDE11A, SPHK2, DHCR7, FETUB, REPS2, NPIPB6, TMC4, ANKRD18A, OAF, DISP2, GREP1, AMOT, ESRP2, PMFBP1, ZNF462, LGR5, PLAC8L1, GRHL2, C6orf136, TMEM176A, STRC, GPR37L1, RAB19, POU5F1, IFNK, CAMK2A, ST8SIA2, SLC46A2, CTXND1, ERBB2, CAMSAP3, GALNT8, AGAP1, MLXIP, CALN1, PHLPP1, ELMO3, ADCY5, STEAP2, PDCD6IP, MAT1A, CDCP1, OR2B6, ERN2, C5orf52, OR52W1, APLP2, ARPIN, ATP1A1, SHROOM3, PCSK6, HOXA3, CIMIP2A, DRGX, SHROOM1, DENND1C, MAPK13, MEX3D, CDH16, ZP3, CACNA1F, PITPNM3, MICAL2, HOXA7, ESYT3, IL17RE, C1orf226, ANP32B, CEACAM6, CDX2, LMTK2, MCF2L, SLC37A1, KPNA7, SHROOM2, ZNF219, MRPL12, FMN1, TFCP2L1, TSC22D1, OSR1, CEACAM19, ISX, PLEKHG4, CHP1, OMP, POU2F3, PTGDR, CNFN, PROB1, COBL, C9orf152, KCNH6, PSORS1C1, ZNF662, ATOH1, ABRA, ST6GALNAC1, ABCC8, SLC25A23, PIRT, FRMD3, CDHR2, PTPN21, MAST2, SPATA6L, IGSF9, ARHGEF38, EPS8L3, SYT17, HOXA4, TLX2, SH2D7, MUC12, HCN4, FBXO32, PYY, CTDSPL, HES2, FOXA1, SLC7A4, GET4, KRT15, S100G, TACC2, CLIC5, METTL27, ZMAT4, C3orf52, DCST1, SELENOW, CHGB, GNG4, CATSPER2, NR2F6, CCDC17, NPY4R, CFAP99, CHRM4, B3GNT3, ACACB, NOL4, KLLN, ADPRHL1, MPL, MYH14, LRRIQ4, ALDH3A1, IL37, MARCHF4, RNF39, UNC5C, ART1, GATA6, TMEM61, CYP2F1, SHANK2, POU6F2, LRFN2, SCNN1A, THSD4, BTBD16, CABYR, NOL4L, HTD2, FITM1, RAET1L, ACOT11, GC, SCN1A, CAPN8, OPLAH, EPCAM, COX6B2, KLF4, HMX3, TTC39A, CKMT1A, PID1, FOXE3, ENTREP2, ILDR1, PRKACG, BEST2, PARM1, TEX12, TMEM150B, CDKL2, LGALS3, MTSS1, OR14A2, CLDN19, TRPM3, ABCC3, C3orf70, FFAR4, CRACDL, POTEC, INPP5J, EPB41L1, CNNM2, JPH1, CCN3, LENEP, AIFM2, ZNRF3, DLEC1, UPK3B, PRSS41, PHKA2, SAMD5, TMEM184A, SLC33A2, SLC10A1, CDC42BPA, PRR5-ARHGAP8, MNMIP1, CITED2, HOXA10, ZBTB7C, FAM86B1, DSCAML1, D2HGDH, PDXP, MYO5C, ARL13A, SLC12A2, PON1, PIGR, WFIKKN1, RAD51AP2, C6orf132, EDN1, LPAR5, CPNE2, PPP3R2, NCR3LG1, PCLO, HOXB3, SYCP3, DOP1B, GRM7, NRGN, TMEM35A, TOX3, RHPN2, PAPPA2, SMAGP, RBFOX1, CTTNBP2, ARHGAP44, RNF157, USP2, SLC22A23, ACTN4, MAP3K15, KIAA1671, MAP7, GLYATL3, EPHA10, ARHGEF16, SLC25A10, TPPP2, TTLL10, MYORG, APOBR, GPT, PPARGC1B, TMPRSS4, WNK4, MUC4, CELF5, CYP8B1, TGM4, RECQL5, SH3RF1, SERINC5, WFDC3, IL36R, RGS11, CDC42BPG, CIDEC, HOXB7, DNAJB7, PGAP4, HDHD3, TP53AIP1, ASIC2, IGF2BP2, GRID2IP, MFSD6L, CEACAM16, AMER3, ARID3C, FHIP1A, DPF3, HS3ST5, AWAT1, ARSD, FERMT1, CFAP65, RAB3B, DLG3, ARRDC4, SUOX, HECTD3, NRAP, ADAMTS13, GSN, ACKR2, SPRED2, SRGAP1, PSORS1C2, VSIG2, HTR3E, TMEM44, GRIN1, SLITRK5, GGT6, LMO7, RBM47, NRARP, CABLES1, KRT8, RASSF6, TTLL2, LRATD1, PPM1L, HJV, FOXA2, CHCHD10, GPR12, CRACD, ANKH, NRTN, ADRB1, SPMIP2, ELF3, ST6GALNAC6, LGALS9C, MAIP1, SYT7, AXDND1, TOB1, PLSCR2, CYP4F11, OR2A7, CAPN5, MAP1LC3A, ARFGEF3, KLHDC7A, CFAP52, ABCC6, LRRC26, ESRP1, GPR150, CSRP3, TM4SF5, ARHGAP32, MAML3, AIMP2, FGFR3, CTNND1, P2RY2, F12, CEACAM5, PHGR1, NDUFS7, CDSN, TTLL13, HPCA, CLEC18A, ABHD12B, TLX1, PRKAA2, SCNN1B, ZNF774, ASAP2, ACSBG1, SPTB, CDX1, MT2A, SMIM5, GRM4, FAM221B, C11orf42, GPRIN2, OR2W3, OR52B2, ZNF575, SPMIP11, KAZALD1, OXGR1, PHLDB3, HSD11B2, SPATA46, SCN8A, RIMS4, MYO15B, ANKRD33, GPA33, PCK2, MYO1D, PDK2, DPP6, RAP1GAP, KRTAP5-9, SLC2A4, GPR35, SLC6A8, CRACR2A, PCDH1, WNK2, STX3, BAIAP2L2, SST, MUC3A, ALPG, PLEKHH1, PWWP2B, TMEM82, HRCT1, RIPPLY3, PLEKHA7, ACY3, CAMK1D, ABHD14A-ACY1, KLRG2, SLC12A8, DLGAP1, RNF223, SHISA9, HCN3, HOXB6, SYP, NPHS2, DTX4, NUTM1, SGSM1, KRTAP13-2, AGFG2, COL17A1, ROGDI, HOXA6, FBXW12, FMN2, CLMN, ENTPD2, STAP2, ZFHX3, LHX9, RGMB, SPINK5, ST14, DDTL, EPS8L2, FOXD2, HOXB9, PAQR8, TEDDM1, WWC1, RXRA, TNFRSF11A, C1orf116, KLK4, DHCR24, FOXH1, EVX1, PCDHGA10, ARPIN-AP3S2, TMEM89, SH3RF2, B3GNT6, EVPL, ADAMTS17, CNTNAP2, SVOP, UCN3, OR52I1, KLK15, PADI1, IQCN, R3HDML, GAL3ST2, MAPK3, GMDS, NEDD4L, RNPEP, TRIM10, TMEM125, EVPLL, LRP5, MINDY1, HOXA9, BRME1, INAVA, GGT7, CACNA2D2, REN, MANSC1, TBX10, C2orf72, SNORC, SLC39A14, PKP2, CHST6, LRRC71, STK39, MAPRE3, ERBB3, NOMO3, STARD10, PRSS37, SLC35D3, ARR3
